Paper: PMC4504429
Source: Rummagene, which extracts columns of genes from supplementary tables. Genes are given as human symbols even where the study used another organism, and not in the table's order.

Column: dia.2014.0204.nxml-Table-Hub_node
Caption: patients (Fig. 3). Meanwhile, these six DEGs are hub nodes in the PPI network (**Table 3**)  The Six Differentially Expressed Genes and Their 30 Hub NodesANAPC1ANAPC10ANAPC10P1ANAPC13ANAPC16ANAPC2ANAPC4ANAPC5ANAPC7BUB1BCDC16CDC20CDC23CDC26CDC27CTNNB1LAMTOR1LAMTOR5MTUS2RCHY1RRAGARRAGCRRAGDUBE2CUBE2D1UBE2D2UBE2E1UBE2E3UBE2NYWHAQ
Genes (29): ANAPC1 ANAPC10 ANAPC13 ANAPC16 ANAPC2 ANAPC4 ANAPC5 ANAPC7 BUB1B CDC16 CDC20 CDC23 CDC26 CDC27 CTNNB1 LAMTOR1 LAMTOR5 MTUS2 RCHY1 RRAGA RRAGC RRAGD UBE2C UBE2D1 UBE2D2 UBE2E1 UBE2E3 UBE2N YWHAQ
